Gene lists read by software from the paper's tables and supplementary files (Rummagene). Names were converted to human gene symbols, whatever the organism studied; row order is not kept.

Genes (13): CTSF, GDI2, CTSH, ISLR2, GSTP1, ICAM5, FLRT3, PDIA3, TNFRSF10B, IGF2R, SPINT2, HDGF, CTSS
Column: 12967_2023_Article_4525.nxml--Cancers
Caption: the proteins identified within three distinct site-specific cancers [29]: prostate, breast, and lung (Table **1**)  MR analysis results and reverse causality detection for 16 plasma proteins significant related with cancersProstate cancerSPINT2TNFRSF10BGSTP1IGF2RCTSSHDGFBreast cancerPDIA3GDI2ISLR2CTSFLung cancerCTSHICAM5FLRT3

Paper: PMC10512580
